Paper: PMC8630057
Gene lists read by software from the paper's tables and supplementary files (Rummagene). Names were converted to human gene symbols, whatever the organism studied; row order is not kept.

Column: 41418_2021_824_MOESM2_ESM.doc-1-Gene_symbol
Caption: Provincial Hospital on Integration of Chinese and Western Medicine. The EC tissue microarrays (TMA, HUteA060CS0**1**)  Supplemental figures and tables
Genes (18): CCNB1 CDK1 CDK6 CDK7 CDKN1A CDKN1B CDKN1C CDKN2A CDKN2B CDKN2C CDKN2D E2F1 E2F2 EZH2 PTEN RB1 TP53 TP73

Column: 41418_2021_824_MOESM2_ESM.doc-2-Gene_symbol
Caption: Provincial Hospital on Integration of Chinese and Western Medicine. The EC tissue microarrays (TMA, HUteA060CS0**1**)  Supplemental figures and tables
Genes (18): CCNB2 CCND1 CCNE1 CCNG1 CDK5RAP1 CEBPA CHEK2 CNGA3 ELK1 ELSPBP1 HOXA10 IRF1 KRAS MYC PCNA SP1 TCF3 VDR

Column: 41418_2021_824_MOESM2_ESM.doc-3-Gene_symbol
Caption: Provincial Hospital on Integration of Chinese and Western Medicine. The EC tissue microarrays (TMA, HUteA060CS0**1**)  Supplemental figures and tables
Genes (9): DNMT1 DNMT3A DNMT3B EED EP300 GAPDH MZF1 NF1 SUZ12
